Source: Rummagene, which extracts columns of genes from supplementary tables. Genes are given as human symbols even where the study used another organism, and not in the table's order.

Genes (840): CDS2, RPN2, KIF26A, SLC29A2, PGAM5, SLC7A5, ATP5PO, CACHD1, LMAN2L, OTUD7A, PITPNB, BRD3, PRPH, AFF3, DIDO1, TOP3B, ITGA3, SLC25A35, YME1L1, SLC7A9, LRRC37A, FRY, CALR, IRAK2, KDELR3, NPEPPS, UFD1, BSG, OCLN, RNF214, THADA, APBB2, MEP1A, NDC1, FPGT, WIZ, ENO1, GC, IL16, HEATR5B, MAGI3, ESYT1, LRP5, IDH2, ALDH1A1, RPS18, ADGRV1, RTN4, MLF2, MAN1A1, CACNA1C, ALG2, SEL1L, PSMC1, ST3GAL4, HMGCR, ARFGEF1, XPO1, CCPG1, AHDC1, LRRC59, SSB, KCTD5, COL8A2, NCOA5, TCP1, KMT2B, CADM1, VAT1, TOR1AIP1, DLC1, ARHGAP22, HCFC1, LONRF1, GEMIN4, SFXN2, LSG1, PSMC4, AIFM1, MTTP, WDR19, ATP1A1, WNT10B, HACL2, SLC25A3, IPO13, MUC16, ATP12A, SLC38A10, POR, SRSF4, GLRX5, WDR90, WFS1, PARD3, PIK3CA, TRMO, PDE4B, RBM15, FAM186A, PSMC2, TFRC, RPL29, SCN9A, PLOD1, TMEM126A, RPLP2, LIFR, ADGRL2, CDHR3, ERLIN1, PDIA6, DNAJA1, ATP6V1E1, KIAA0825, ITIH4, CD81, TMEM33, BNIP5, YIPF6, IMPDH1, CFAP58, CSN2, ALDH1B1, ATP9A, TTI1, SUPT6H, SCFD1, PSMC6, DAGLA, AADAC, CFTR, EXOC5, NR1H4, FHL2, ERGIC3, FHOD1, SSR3, SEC22B, IPO8, RYR2, ESS2, DYNC1LI2, SCAF11, PSMD12, HSD11B2, CYP2B6, KIAA1191, HSP90B1, STOML2, PPP6C, COL22A1, TUBA1C, SFXN4, CRAMP1, KHDRBS1, RASL12, ATP1B1, NEK1, COL11A2, GALK1, TRIP13, EARS2, RIC3, LTB4R2, COL6A5, PDIA3, MORC1, MTCH1, CDSN, UGGT1, DDX54, WNK2, RUSC2, MMS19, ABCB6, TENT4B, GPR108, MYO1F, PLOD3, APOB, GBF1, COL2A1, TBC1D10B, HMGB1, CACNA1B, KPLCE, HK3, MTMR14, DDOST, ACAD10, TMED9, KIF7, SLC25A4, CDCA2, HSD17B2, PER3, PSMD14, SLC12A3, VGF, CPD, FLG2, RNF213, PLEKHH1, PCNA, SLC19A2, NUBP2, SEC11A, TIMM50, USP31, WDR41, CHN2, ATP13A1, FMN2, IKBKG, RSBN1L, RPS6, REXO2, CTNNB1, GLG1, ABCB8, COG4, SERPINH1, ERCC6, AGPAT5, PYCR1, TECR, TGFBR1, HECTD1, ATL3, GSDMA, CASP12, TRIM14, RILP, CEMIP, RPL23, ZZEF1, RPS14, CSMD1, LRRC56, CLGN, VPS13B, KANK1, ATP5F1C, RO60, PLEC, ZNF646, KIF12, MADD, ABCA13, ALDH3B1, HACD3, TF, PDE3B, HADHA, ERP44, COL16A1, CTNNA2, ZBED4, OFD1, RPL23A, CCT3, PCDH15, NDUFS1, ZNF569, OBSCN, CUL5, HADHB, ABHD12, XRCC5, RTL5, PLCE1, TAF9, CPT1A, GRIN2A, RPL24, MON2, FRMD1, RP1, PSMD3, GLUD1, ATP2B2, ELAVL1, HYOU1, SCAMP3, FREM1, NPM1, KDELR1, NDUFS3, ZNF318, EIF4A3, VDAC3, CAPZB, KBTBD7, ZFAND4, SHROOM1, RUSF1, LAD1, NSD1, TAFA5, ACOT8, PNMA8B, SLC67A1, EIF3F, SLC25A11, GPATCH4, WDR87, DPM1, XPO4, ABCD3, NR0B1, SERPINA1, PSMD2, MGAM, CANX, KIAA1614, RTEL1, TMEM109, YIPF4, NAPRT, CCDC47, TANC2, SPIN1, SLC25A1, REEP6, PROS1, BLTP2, MCTP1, ATP2A2, UQCRC2, ANKRD36, NUMA1, COPB2, DNAJC16, MGST1, BTAF1, KCNT2, ALYREF, LANCL2, RPS6KA1, ASAP2, ABCB1, GOLT1B, COPG1, LAMC3, DDB1, GIMAP8, H2AC18, COL18A1, ASCC3, NGLY1, PTPN13, PGRMC1, SLC25A21, IRS2, SLC35B2, LRBA, KIAA1217, CREB3L3, CKAP5, SEMA4B, GGCX, MCU, P4HB, ACSL5, TNRC18, FAM8A1, ATR, SLIT1, PSMA3, SLC25A6, ILF2, SLC25A13, CUL9, TMCC2, BZW1, TANK, IPO9, RPS9, QPCTL, TPR, SGPP1, MED24, TBC1D14, SPTLC1, OCRL, PCDHGC4, CTU2, DOT1L, HS2ST1, ABHD15, SRCAP, DDX60, MAGT1, LMAN1, NLRP2, TNRC6A, EXPH5, MYO18B, GPHRA, MAST4, SPTLC3, ACAT1, FLVCR1, MCM4, CDK1, FANCD2, ZNRD2, SPEN, ARL1, EIF2B5, DNAJC10, IPO5, RBM20, MKRN1, RPAP1, EMSY, BRAT1, AAR2, LZTS2, KL, PSMD1, EHHADH, MAGED2, CDS1, B3GAT3, SPNS1, CADPS2, ATP6V1H, KNL1, HAL, DHCR7, AGMO, TIMM23B, URB1, LRP6, PRRC2A, S100A8, PDIA4, NR3C2, STRN3, DNAH17, NASP, UNC45A, HACD1, VDAC1, EPN3, DNHD1, IGHMBP2, DHCR24, SFXN3, GOLGA6L1, CENPF, TMEM43, ALDH2, ERP29, TELO2, ALPK3, ATP5PB, TMED10, CYP51A1, NUP107, FLG, ERLEC1, HSD17B12, STAU1, DYNC1H1, TMX2, SAMM50, RPL7, C5, RPL11, JADE1, RRP15, DNAH6, SRRM1, PKP3, YTHDF2, DDX50, IPO7, PIGO, HEATR1, PRR14L, FLNB, CKM, ARFGEF3, MYH14, CTNNA1, TUBAL3, CLASP2, VCL, ITPKA, NCLN, FKBP8, SLK, UMPS, ANO8, ZNF850, SKP1, SPATA31F1, DIS3L2, ADCY1, EVL, SLC25A5, TM9SF3, ARMC6, ADPRS, RHOT2, ETFA, WASF2, CSPG4, FLNC, FPGS, ACRV1, MYBPC2, COMT, STARD9, CCDC88B, FN1, AIG1, THAP6, PIGU, C4A, LRIG2, NCOA1, TXNDC5, XPOT, VDAC2, HSD17B10, FBN2, PHRF1, ANK2, KCNA1, SYNJ2, EPCAM, DOCK7, SPAG1, RHBDD2, FRRS1L, HSPB1, ACLY, FCRL3, COL3A1, NOMO1, SFXN1, RDH10, MYO1E, ACADSB, UGGT2, SPCS2, MGA, USH2A, BPTF, SLC2A2, ADPGK, IDH3B, IPO4, CAPRIN2, USP24, ANXA1, SLC25A10, SLC6A5, TJP2, CAD, FBXO41, NRG2, SLC35F6, HSPA1A, SSR4, ABCA8, ACACA, RUVBL2, RSRC2, FZD8, GNAI3, DNAH12, ATXN10, ZNF311, TUBA1B, GANAB, PHB1, SYNE1, ATP13A3, CDC20B, TUBA4A, ZNF296, POTEG, SCAND3, ILK, FDFT1, SLC25A40, RNF20, KIF15, SEC16A, TACC2, GRM1, USP19, FBL, RCN2, MYCBP2, COL1A1, GET1, PTPRK, DLAT, KAZN, SLC16A1, WNK3, AFAP1, CASKIN1, HMCN2, IARS1, CERS2, UBAC2, LTN1, PRKCSH, ATP2C1, WEE1, DHX29, PON3, SLC25A22, CALML4, SEC61A1, XPO5, IKZF1, NEFM, FBXO5, TUFM, KPNB1, PSMD5, BLMH, MBOAT7, SERPINA3, OS9, MYO9B, OCIAD1, UCK2, ARID4B, COL14A1, PROSER2, RACK1, PDE4DIP, CAT, HMCN1, THBS1, LIMCH1, NCSTN, EGFR, UTP23, MXRA8, FUS, SURF4, BLTP1, CKAP4, ATM, ATP5F1B, SMC3, PLXND1, FSIP2, SLC26A2, ADGRG6, SFSWAP, BIRC6, TONSL, RPL5, COPA, IGFBP2, PHC2, CAND1, DST, CRELD1, RPL10A, PSMC5, GPD2, BICRA, RCE1, AUP1, AFP, CCT6A, PSMD7, WDR48, IMMT, MLEC, CXXC1, TPP1, CDK11A, EIF5, CDIPT, CSE1L, MBTPS1, ATP2A1, DNAH5, CCDC180, CRMP1, TMCO1, SLC5A6, ALG1, SPTLC2, DHRS13, RUNDC3B, AMFR, DNAH3, MGAT1, SLC43A1, MT-CO2, P4HA1, STT3B, ALDH3A2, PLA2G4E, PSMA1, EPRS1, MACF1, SLC1A5, MAT2A, ATP8A1, SYNGAP1, TMEM165, COPB1, FBXO6, NCOR1, ECPAS, NPR1, ATP2B1, VCP, KIN, ATAD3A, C3, ADAM18, PRSS1, ATAD1, ARRDC4, RUVBL1, FBXO2, SLC3A2, PIGK, XRRA1, TPCN1, CHST13, COLGALT1, AVEN, UNC5D, PRPF38B, PTPRC, CUX1, ZNF445, TUBB3, POLDIP2, PIK3CB, MOGS, ATP10D, HSP90AB1, PI4KA, PDXDC1, DOK7, LPGAT1, CORO1B, ADAMTS17, PDIA2, TTC19, PBXIP1, FOXF2, TMEM98, NDUFS2, SRPRB, PIGS, GLYCTK, COL23A1, CUL7, AFG3L2, NFU1, PRR16, RMND1, TXNDC11, PLOD2, JAK1, APOE, VWF, ERCC6L, PHB2, HNRNPR, ANO1, PSMC3, STT3A, BTBD8, U2SURP, SSR1, H2BC3, UBR5, ABCC1, TEKT5, ATP6AP2, DNAJB11, UACA, ITGB1, PC, SEC63, ZNF518A, GCDH, UTP15, MTCH2, TNPO1, SLC25A12, PREB, DIPK2A, XRCC6, NDUFA13, TM7SF2, DEFB130A, EPPK1, LAMC1, STAT1, TMC1, ITPR3, SGPL1, CISD2, ADAMTS20, MMP2, HM13, RBPJ, DMXL1, RPL6, TUBGCP2, POF1B, SLC39A14, NUP93, NISCH, CLPTM1, SLC25A19, VPS13C, FANCM, SLC26A6, CAND2, DERL1, KMT2A, RAPSN, CLPTM1L, RPLP0, ESF1, MRPS18A, ZNG1A, RBM17
Column: pone.0147991.s002.xls-Expt_3-GeneName
Caption: out. Ultimately only those proteins that were identified in all three trials (listed in **S1 Table**)  List of the HCV E2 co-purified proteins identified by Nanoflow RPLC-MS/MS.(XLS)  Click here for additional data file

Paper: PMC4726516
